Gene lists read by software from the paper's tables and supplementary files (Rummagene). Names were converted to human gene symbols, whatever the organism studied; row order is not kept.

Genes (6): VEGFA, HIF1A, HK2, ENO2, ERBB2, EIF4EBP1
Column: fphar-13-952876.nxml--Compound
Caption: SB and GH, respectively. The docking binding affinity was less than -5.0 kcal·mol-1 in **Table 2**  The molecular docking affinity and binding sites of SB and GH with target proteins in HIF-1 signaling pathwaysuffruticosol BEIF4EBP1ENO2ERBB2trans-gnetin HHIF1AHK2VEGFA

Paper: PMC9411852
